Paper: PMC12748698
Source: Rummagene, which extracts columns of genes from supplementary tables. Genes are given as human symbols even where the study used another organism, and not in the table's order.

Column: 41598_2025_28877_MOESM1_ESM.docx-1-Unnamed_0
Genes (15): ADSS2, FBXW2, GYG1, HIF1AN, HNRNPAB, INSIG2, NECAB3, PARL, PRPS1, RBM3, RNF31, RUVBL1, SLC25A6, SLC35B1, SRPRB
